Paper: PMC8607619
Source: Rummagene, which extracts columns of genes from supplementary tables. Genes are given as human symbols even where the study used another organism, and not in the table's order.

Column: 13020_2021_534_MOESM5_ESM.docx-0-Target
Caption: showed that the average values of "degree", "betweenness" and "closeness" of the nodes were 1**5**  Additional file 5: Table S3. Information of potential key targets in CKI-PC PPI network
Genes (15): STAT3, MAPK1, AURKA, CDC25C, PTPN1, PPP2CA, EGF, CDK1, BIRC5, AKT1, JAK1, CCNA2, CCNB1, MAPK3, EGFR

Column: 13020_2021_Article_534.nxml--Gene
Caption: from the PubChem database. The docking operation (the docking results are shown in Table **4**)  Docking results of 6 core targets and related compoundsAKT1MAPK1MAPK3EGFRN-methylcytisineCDK1LamprolobineJAK1Sophoranol
Genes (24): MMP28, MET, ECT2, TSPOAP1, GPR87, EREG, ANLN, KIF23, FAM111B, SACK1A, DLGAP5, DEPDC1, ANO1, NUSAP1, BMAL2, CKAP2L, TPX2, CEP55, INPP4B, LAMA3, TLE2, CENPE, CA12, ADGRG6

Column: 13020_2021_Article_534.nxml--Targets
Genes (6): AKT1, EGFR, JAK1, CDK1, MAPK1, MAPK3

Column: 13020_2021_534_MOESM4_ESM.docx-0-Gene
Caption: genes. After deleting duplicate genes, a total of 702 genes were obtained (Additional file **4**)  Additional file 4: Table S2. Genes associated with PC
Genes (230): CD68, MAPK3, H3C14, COL4A3, C2orf92, FGD2, IKZF3, LEFTY2, CRHBP, DNMT1, ITGAL, HGF, ADRA1A, TNFRSF13B, BTLA, TGFBR1, ATP1B2, MMP12, NTRK1, PARP15, KCNT1, MUC1, MSLN, FLT1, KLHL14, IRF8, SCN11A, FCRL1, HTR2A, KRT73, CSF2, EOMES, HBB, NKG7, PAX5, ATP1A3, CD300LB, CD52, PTPN6, IDO1, LY86, TMC8, ERBB2, CYTH4, ANKRD33B, MMP2, TMPRSS4, TMEM217, ARHGAP25, PLCG2, SSH2, CD5L, SLC9A5, ATP1B1, CDHR1, MPIG6B, ANGPTL6, KCNJ10, KMO, NOTCH2, NOTCH3, SOWAHD, JAK1, PZP, POU2F2, FCAMR, MARCHF1, ATP1A1, MRM2, CXCR4, GPR87, PRKCB, FHOD1, DCSTAMP, MATK, TMEM92, PTK2, ACKR5, HBA2, DLGAP5, OGFR, WDFY4, STAT3, P2RX5, MMP7, BMF, CD72, EPHB2, STAB2, FCRL2, KRAS, ATP1B3, KLRD1, JAK2, CFP, BUB1, KLRF1, ATP4B, EPCAM, PLEK, KLRK1, ATG16L2, H3-5, CHRNA4, MMP28, BANK1, FGFBP2, LILRA1, F3, ANKRD44, FAM9C, EXOC3L1, TXK, TNFRSF13C, FCRL5, TMEM131L, MST1R, CD244, NCAPG, PHOSPHO1, CD300A, TERT, AIF1L, TOP2A, ADAD2, CD180, PDGFRA, TRAPPC3L, PRF1, KLRC4-KLRK1, SIGLEC11, IL15RA, IL34, LILRA4, TLR10, PARVG, OGDH, BFSP2, NPY5R, SPIC, CLDN18, CIITA, CARD8, FAM111B, CCN2, FCRL6, DOK3, MMP25, PDE2A, ITGAD, TLR2, TSPOAP1, CD70, SASH3, SLC5A10, CDK1, NCR1, TP53, KEL, RRM2, PROM1, TBX21, TPX2, PPP1R16B, VAMP1, AKT1, RASGRP3, HMOX1, LMAN1L, MAP4K1, MCOLN2, PATL2, TOP2B, CRIPTO, BTK, ACAP1, EGFR, TSPAN32, IGF1R, CR1, CCM2L, GDPD2, CD22, NKX2-5, DNASE1L3, ERBB3, CETP, SCIMP, NR5A1, FCRL3, TK1, LILRB1, LTB4R, TEX101, FGR, ZC3H12D, CHEK1, ATP1A2, CSF2RA, MAPK1, SRC, MTOR, LILRB5, NRAS, KLRC4, CD160, MMP1, CEACAM5, ADGRG6, KRT72, TLX1, RXRG, IL18RAP, DRD2, UNC45B, C11orf21, SFN, PTGDR, CNR2, INAVA, SPATA13, TM4SF19, CHI3L1, KBTBD8, PLAUR, ADGRE1, TGFB1, CD36, GDF7, HK3

Column: 13020_2021_534_MOESM4_ESM.docx-0-Gene_1
Caption: genes. After deleting duplicate genes, a total of 702 genes were obtained (Additional file **4**)  Additional file 4: Table S2. Genes associated with PC
Genes (231): ZNF208, MAP3K8, HVCN1, ADAP2, CX3CR1, PDE6G, HLA-DMB, SLC4A1, RGS19, IKZF1, RUBCNL, PIK3CD, TBC1D10C, ACSM3, ANKDD1A, GLYATL1B, CCL14, ARHGAP4, HCK, DTX1, PLD4, ARRB2, AMTN, MS4A7, BTN2A2, OR52N4, FGD3, PCDH11X, PTPRC, AJAP1, AKNA, LRRC25, TPO, ATP1A4, LST1, PTCRA, PTK2B, SCML4, CXCL6, GDPD5, FAM78A, MICAL1, YPEL1, FCMR, LIPA, HLA-DOB, PITPNM3, CLEC17A, SEPTIN6, PIK3R6, CHODL, RASGRP2, NCKAP1L, GYPE, GAPT, NLRC5, HBA1, AIM2, GPSM3, CYFIP2, ARHGAP30, SCNN1G, FAM53B, PIK3R5, KIR2DL3, RAB42, DPEP2, LIMD2, NPL, STAP1, IL4I1, DNAJC5B, GNLY, NCF4, MYO1G, ATM, NOX5, CD37, ZAP70, PDE7A, HCLS1, CD53, FABP4, KLHL6, KCNAB2, RGL4, CD48, ITGB7, CPN2, SPI1, CAMP, BIN2, TTC16, FADS3, SLFN12L, GNGT2, LILRB2, TRAF3IP3, CALHM6, CD1D, RIPOR2, CD79B, CYRIA, ZNF589, ITGAX, CORO1A, APOBEC3A, BTNL9, HEATR9, KIF17, ARRDC5, CELF2, AIF1, RASAL3, ABI3, KAZN, BMP2K, CD33, DOCK10, GAB3, CHI3L2, REELD1, CEACAM21, IL12RB1, P2RY13, SNX10, TNFRSF9, TRIM22, CTSW, DOCK8, CARMIL2, DNHD1, ARHGAP9, KRT79, C10orf90, SIGLEC14, C12orf42, ROBO4, LTB, KLF1, SLC12A3, APBB1IP, LAT2, NPY1R, SIGLEC10, LRCOL1, SLAMF6, BACH2, LAPTM5, CD226, NLRC3, SLA, STAC3, P2RX7, PSTPIP2, BCL11A, GRAP, SEPTIN1, KIR3DL1, MYO1F, ITGA4, EVL, PLEKHO2, LCP1, TFEC, INTS6L, RALGPS2, ADAMTS10, RCSD1, CEP85L, GPR18, OIT3, FLI1, SHANK3, LSP1, GGTLC1, RETN, SIGLEC5, PLCB2, MPEG1, FAM178B, PF4V1, FCRL4, GPR65, GIMAP5, RNF166, CLNK, CCL2, NCR3, FNBP1, SIGLEC7, DOCK2, BCL2, FCRLA, WAS, SCN4A, EVI2B, TIPE2, RASSF4, NME8, FCER2, SP140, NCF1, NIBAN3, TREML2, KRT75, CD27, GTSF1L, PDE1B, GIMAP8, IRX6, NLRC4, CCR6, SPATC1, SNX22, LPXN, PSG5, PIP4K2A, STAB1, ALAS2, BLK, GPR55, EPB42, SEMA3D, NFAM1, CXCR5, RHOH, THEMIS2, TRAF1, TTC24, CREB5

Column: 13020_2021_534_MOESM4_ESM.docx-0-Gene_2
Caption: genes. After deleting duplicate genes, a total of 702 genes were obtained (Additional file **4**)  Additional file 4: Table S2. Genes associated with PC
Genes (232): C1orf162, CAMK1D, PTPRO, H2BC21, KCNK1, APOC1, LTA, B3GNT3, DPPA4, TACC2, TOB1, ABHD17C, MS4A1, SSC4D, CARD9, IL2RB, EPHB3, FASLG, SH3TC2, IGSF6, IL16, ABCB4, TAGAP, MYBPC3, GCSAM, ZNF154, SPATA21, TMEM26, CLEC2D, DNAH1, RASGRP4, MUC13, FES, DTHD1, GMFG, TNFSF8, GRAPL, STIMATE-MUSTN1, LILRA2, VASH2, CD300LG, CCDC200, CR1L, CMBL, CIMIP2C, TMEM273, CAPN8, RELT, GIMAP1, PADI4, CSF1R, TP53INP1, SPN, POU2AF1, CKMT1A, ACSM5, OR2I1, FRMD4A, ARHGDIB, TNFAIP8, SNX20, NRROS, FAM153A, SERPINA9, LYPD1, NQO1, LIPF, RASGRP1, IL18BP, CSF3R, FLACC1, SH2D3C, MEF2C, NLRP12, PSTPIP1, CD19, RFX4, PSCA, BEND4, PLXNA2, SFMBT2, TTN, RBP7, SLC7A11, STYK1, CRTAC1, C1QB, HCST, VPREB3, SIRPD, SUSD3, CERKL, SYNE3, KLRG1, SOD2, FCGR2B, C1QA, CBLN3, NIN, GNG7, GZMH, LY9, BAALC, PRAM1, IL13, S1PR5, TNMD, DPEP3, MYBL1, AOAH, SPDEF, HTRA4, LIPE, FCER1G, PREX1, ASTL, HLA-DQA2, CCL4L2, TSPAN1, SMAP2, P2RY12, HLA-DOA, GFRA2, TLCD1, GPR174, PPP1R14D, RUNX3, ARHGAP28, LAT, PGLYRP1, AGR2, KIF21B, MAB21L4, RENBP, ITGB2, INPP5D, PALD1, LYVE1, C1QTNF9B, APOE, ZNF80, ARHGAP15, TREML1, IL24, PLEKHO1, IFFO1, IL10RA, SELL, TLR1, GRK3, IRAG2, CDH23, C19orf38, TLR7, VCAM1, SH2D1B, DENND1C, AQP9, JAK3, ZIC2, ZNF578, SIT1, ITGA2B, CXorf65, AGER, JPH1, ZNF486, ETS1, EMILIN2, STEAP2, NCF2, ARHGAP45, SLC25A45, H2BC5, TLR6, KLF12, OPRL1, APOBR, LAIR1, TDRD10, CR2, LCP2, CCDC88B, CD8A, MLPH, CHRNA5, CYBB, ZNF736, CD83, P2RY10, PLEKHA6, TOX3, RAC2, ARL11, ABCA12, NEURL3, OLR1, IQANK1, OXER1, SLC15A3, NLRP4, CD79A, RNF144B, DOK2, DNAH8, ICAM3, FXYD3, CD84, LYL1, SBK1, STX11, TDO2, SLC7A10, PIK3AP1, MYBPH, PXT1, KCNIP2, ADRA1D, VMO1, EBI3, CD4, C1QC, COL19A1, IL12A, SLFN14, SIGLEC9, MEFV, NUGGC, TYROBP, CD300E, MANSC1, PLIN2
